Paper: PMC12814687
Gene lists read by software from the paper's tables and supplementary files (Rummagene). Names were converted to human gene symbols, whatever the organism studied; row order is not kept.

Column: main.nxml-Table_2-Gene
Genes (28): MDGA1 SDK1 KDF1 MAD1L1 TMEM121 ARHGAP39 HDAC4 ADAM32 GPX7 SLC17A7 C1orf159 KCNK3 TRIM61 CDH9 RBM20 TUSC3 ZNF474 SLC39A11 DPP6 SOX1 TMEM37 ADAM22 TIMM22 SHANK2 ADAM12 ZNF697 ZDHHC14 SOX8

Column: mmc2.xlsx-Top_CpGs-Nearest_Gene
Genes (1044): ADAM22 DERL3 SARAF NCAM1 MIXL1 EDARADD CCN4 STARD5 SHANK2 PAX5 MPHOSPH9 GSC2 SNORC MOV10L1 ZKSCAN3 SLC35C1 CX3CR1 KCNG1 CXCR4 ERICH1 ABHD17A DUOX2 TMEM204 GORASP2 SH2D4B FOXC1 USP4 SLC49A3 FEZF1 FGF10 HS6ST1 B4GALNT1 TUSC3 CACNA2D3 LHFPL2 GTF3A EIF2AK1 MAD1L1 FBXL19 KCNK3 ITIH4 VMA22 LAMTOR4 EHMT1 LUC7L AGRN RLF PITPNM1 ENPP6 VKORC1L1 PATL2 RPAP2 BMP4 INTS5 TRAPPC2L YTHDF1 GASK1A MYH8 PRSS1 NFXL1 ARMC1 TLX1 TLCD5 TBC1D22A MEF2B DGKZ C14orf180 GRK4 FBXL14 SMTN GRK1 HPS4 CAVIN4 FAM167A ARMC9 APC2 INPP5A NBEAL2 DYNC1LI2 ITGAV OGFRL1 FBRSL1 MTPAP RPP30 CAMK2G SV2B PKHD1 TTN RHCG DSG2 TIMM22 KIAA0930 PXDC1 WDR91 IRX1 C19orf73 A4GALT DUSP7 SIPA1L2 COMMD3 CAMTA1 BMP8A OTX1 HTR4 PCCA OOEP BHLHE22 LILRB1 ANXA2R CRYBB2 MS4A15 NEUROG1 ATF3 TEX29 DAPK2 SLC22A7 MAGI2 MDGA2 AIRE MYO9B TOGARAM2 APOL3 NTF3 PDIA4 IRS2 D2HGDH DDX39A FHIP2A CACYBP UBE3C PPOX PRIM2 YDJC TBC1D9 SGK3 FUOM SGCG CASKIN2 CBFA2T3 HDGFL3 ZNF653 IQSEC1 GATA3 CHRM1 GABRP PTH2 GPR160 TRIM16 TGM2 EPCIP GRK5 MYO18B ING2 AEBP1 RRBP1 RHPN1 SLC17A7 DIPK1A FGF7 ABCB9 TSPEAR NPY BRINP2 AIG1 SEMA5A HOXC11 NR2F1 TMEM9 RHCE EPHA10 WDR81 EFNA1 RADIL PRR14 KSR1 BCAR3 PRSS58 CYTH4 PITPNC1 PDGFRL PLEC B4GALT7 PTGER3 KCNIP2 AMZ2 SCARA5 APBA1 WDR43 NDUFB6 ZNF750 FMO3 EIF3J KNDC1 PDIA5 PLAC8 SOX1 ASCL3 TEX35 MVK IFT54 GLRX5 H6PD SLC39A11 AP4M1 CD300LF SNX14 TBX15 ALDH1A3 THAP3 AZIN1 ZDHHC14 RAD51AP1 GINS2 PPIA ANO2 SMIM7 RUSF1 MC2R ZPBP PKD1 COL6A5 PAX8 CFAP46 HOXA9 PPL SLC19A1 GRM3 ZC3H12C HDAC4 ADCK2 ADCY10 EXTL3 NIBAN3 FN3K ALPK3 COXFA4 CYP8B1 PRELP SATB2 ISL1 NR4A2 TXNL4A GLP1R INTS6 TAFA3 SLC39A13 GTF2E1 MEGF11 HVCN1 WNT4 MTG1 SLAMF6 MTCL2 DLL1 PPM1F DLC1 MAP1B MUC4 ADAM32 FKBP9 HES3 MAB21L3 NFIB CYGB GNA13 LAMTOR1 KDF1 LHX1 CNR1 PTOV1 SPTBN4 PCSK2 COLQ HLX PIWIL4 ABCB8 ARK2C DLGAP2 EFCAB13 MANBAL TRAF3 EIF4E WWOX TSSK3 TMEM223 C1QTNF8 MAPK4 RUNDC3A TBC1D10B RNH1 MTHFD1L CALM2 DPPA5 DDIT4L MAP7 PACSIN3 XRN2 AIFM2 CRIP2 TNFRSF10D TMEM39A SLC9D1 PYHIN1 FBXO25 SPEM2 CCDC88C ETV3 KIRREL3 INO80D GFRA1 FMNL2 CELF1 IRX4 ZNF490 GPR161 CYBC1 CHRNB4 DNAH2 ZFYVE28 ROBO2 NFYA KALRN POFUT2 TRAF2 MED16 PPP1R3C CYP4B1 TBXAS1 TSNARE1 RFPL4B SH3BGRL3 BRINP1 RXFP3 CERS2 DDX17 POP4 ABCC10 TTLL11 RUFY4 ANKRD11 UCHL3 NSD1 CREB3L4 DLG5 COPB2 MDGA1 UCHL1 GRHPR ADAM12 GPR61 SLC35E1 GRM1 RFC3 CNTRL NPAS2 PCDH18 CHCHD10 SYNE3 DMKN TET1 DUOXA1 RFX1 HOXD3 ELAVL2 ADCY9 IMPA2 RHEBL1 GATA4 CEACAM7 TNC PTCH1 CELF2 ADGRB2 B3GAT3 C1orf210 RASSF5 CPVL ZNF219 SPATA19 MYOM2 MRPL11 MAL ZNF354A CAMKK2 NXF1 JCAD SLC25A28 RASA3 SLC41A3 NEFM STOX2 COL3A1 MAPK10 PTS FJX1 HMX1 ZFP42 BCL11B RASSF4 POLE COL9A2 TFAP2B PIM3 MCTP2 SLC12A7 MYT1L KYAT3 NECAB3 ID2 SLC25A22 PLCE1 RAB11FIP1 IGF1 PITX2 PDE10A SACK1A CCDC54 NOL4L DNM3 GRAMD4 SLC51B FLI1 TAFA5 ANKRD34C SNRNP25 ARHGEF16 PTGDR MCF2L PBX1 SSUH2 PACRG SENP2 BSG DGCR2 CLDN1 TBC1D10C SPAG4 CHST12 SH3BP2 RPS26 DDX4 TOE1 SMG5 CARS1 ZNF251 TRAM2 C1orf174 NFATC1 PGR FSD1L PYM1 RBFOX3 NECAP2 SGSM2 RTCA SOX9 PKP3 FBXO41 TSC22D1 TBC1D14 PLA2G12A MAG AMPD2 INTS11 CTNND1 HEMK1 NUF2 IRF2BP2 PITRM1 TLN2 PKIB NEK6 FOXF2 ADGRA1 MAML2 STARD13 C1orf159 TPSG1 SNAI3 NPHP4 CROCC SKP1 LBX1 SORCS1 DPF1 WDR86 GCNT1 CHGA KIF26B USP28 IQCE TMEM179 MUC12 GPR107 VPS13C BACE2 OTOG NXPE3 TFF1 MRPS5 RORA TTC34 HOXC12 SLC16A12 POLK SFT2D1 ANXA5 SLC43A1 ABR BOK MCM4 DUS1L HOXB3 ACSF3 PTPRCAP PTAFR PRODH C10orf105 TCEA2 TRIM37 OLFML2B FMOD RERE SOX11 TOMM20 FLVCR2 WFDC10B LCA5L CTDSPL THBD EPOP HIF1AN GRIN2C SHH CSMD1 IZUMO2 FXYD2 SLC45A4 C2CD5 ANK3 SLC35D3 CMTM8 CDK18 VXN SLC25A52 CCDC154 LEPROT LRRN2 CABIN1 FTO SAMD12 PTK2 CDH9 RPTOR RPH3AL CASR ICA1 SIM2 SHOX2 CLXN H2AC25 SHARPIN NIF3L1 WNT10B EVA1B ELOVL2 ARHGAP22 SNTG1 CSNK1D SYNCRIP COMT ZNF875 CADPS CLYBL RPUSD1 IRF8 WNT7B CATIP MRPL12 NR3C2 TENM2 NFIC TMEM18 AARS2 ONECUT2 HS2ST1 RAG2 ZFP14 TRIM61 NNAT ZNF774 PCDHGA12 STIM2 ADAMTS6 SMIM24 RNF19B ADRA2C LAIR1 KAT6A LY6K KRABD3 ZNF697 FOXO1 KRT86 GPR78 LPL CUZD1 SH3BP4 FPGS NCOR2 FAM149A COL6A3 NRN1 FOXA1 TNRC18 LPCAT1 TMTC3 BASP1 BMPER TMEM45B HSPA12A CTDP1 DPP4 OR13G1 PRKAR1B MAFA SHCBP1 DKK3 TENM4 FAM180A MAT2B ZFHX4 SOWAHB RHOT1 KLF2 PERM1 CHRM4 CRAMP1 DPP6 MTR ATP6V0A1 ZNF93 NRG3 ZFYVE9 CABLES1 PRDM13 ZCCHC2 ARHGEF15 LHX8 TCERG1L SPATA3 FHDC1 HTR3C TOX PITPNM2 PFKL PITX3 TTC22 OSBPL5 EIF4EBP1 MRPL21 RNF214 GPX7 MNX1 RGS12 KY EML6 SLCO2A1 RAPGEF1 TNIP1 WASF1 CFAP74 GRK6 RBAK ZNF24 SPRED2 ARHGAP39 PKNOX2 CDC42BPG SDK1 STX1A ZP4 PRSS38 TPPP MEX3B ALOX12B TMC8 TMEM33 FYN CUL9 PRDM5 LAMA5 HS3ST6 STX2 PURB MYLIP APOA5 CEP72 UNC5C CHRM2 SPNS1 GRTP1 TMEM121 TESC ARHGEF26 IRGQ PNOC ZNF474 DIP2C PI4KA SNAPC4 ACTA1 PPFIBP2 ALDH3A1 FBXL7 RAB35 ANO1 PABPC4 STARD3NL LMO7 DBN1 SLIT2 APLP2 RITA1 FUT3 MGRN1 TMEM132A KCNQ5 CACNG1 MAGI1 NDST1 RAB11FIP3 ADARB2 TLCD4 PZP RARA NCKAP5 HDGF SNRK TTC39C NLRC5 ISLR2 KLHL36 ST3GAL1 ADRA1B RTL1 FAM194C RMDN1 CDC50B MZF1 TP53TG3C CELA3B TH ASRGL1 DIS3 SVIL SNX5 LASP1 AKAP13 COBLL1 BHLHE40 PDPK1 LHX6 HCAR2 RBM20 TMEM37 NFE2L2 VIT GML PIP5KL1 CD5L PRKCZ LRRC24 FLNC SETD1A MSMB OXSM SEC11C GADD45B OSR1 WBP2 CPAMD8 TTC6 FAM53B PGBD5 CCR6 AGPAT3 LMCD1 KRT77 NNMT CHD7 SCN10A SPACA7 GCSH FAM170B FAM50B CASZ1 RIMBP2 EXD3 PHPT1 ATP1A4 LIMK2 NLK COL23A1 COMTD1 RPL31 LAPTM4B OR13A1 TANC1 OPN4 TSPAN5 COL4A1 TRAPPC12 TNFRSF25 PARP8 MSANTD1 RNF212 GPR68 NOL4 DENND2A STON2 FLT1 EGR3 IFNG TOLLIP VIL1 PMEPA1 P2RX2 HOXC9 MTA1 NR4A1 CAPN13 TM4SF20 WASF2 EPHB3 TBX3 ZPBP2 HAP1 LRATD2 COL13A1 ZNF573 COPS8 COX19 RASA4 ARHGEF4 CDHR4 TMPRSS2 NCOA5 LARGE1 ETS1 PTPRN2 EBF3 SMURF1 CLIC5 BUD13 ZNF703 PFKFB3 GALNT18 PDE3A PCNT ZFR2 DDIT4 COL15A1 IRF2BP1 FILIP1L KIAA0513 ALKAL2 TTLL6 PEMT IRF4 PIPOX GALNT9 ZDHHC20 IFNGR1 TAF4 STK40 NT5DC2 RPL38 LRP1 SEMA4D CELSR2 NFAM1 BCL2L11 AQP12A REG4 EBF2 CNGB3 DLG2 SACK1B NAA38 HOXC8 NTN1 ACTB ATG9B MPP7 PDS5B ADAP1 L3HYPDH S100A8 DYNLT5 MED31 GHITM PCDHA12 ZNF503 RNF17 MAB21L1 FZD5 PLCB1 SULF1 SLC20A2 LDHA CDH22 S1PR2 TGFB1I1 VIPR2 SPEG SVIP SUDS3 KHDRBS3 MEIS2 PWP2 CCN5 LAG3 BLOC1S5 KRT19 KRT2 CYP4V2 PRTN3 EFR3A SMARCA2 KIF22 POLDIP3 SRSF7 GSX2 LSAMP MYEOV TMSB10 WDR45B ST6GAL1 ARHGEF10L FGF19 AGAP1 RAVER2 RER1 ZFP28 ERGIC1 SLC35A4 TTYH3 KLF4 UBE2V2 DIS3L2 PTPRS KCNC1 CXCR5 ITGA11 ZNF608 NBPF1 SLC25A18 VRK1 TSPYL4 SCUBE3 DMRTB1 FAM117A RPAP1 DUSP10 RASIP1 RRP12 CELF4 TRIM29 ASIC1 MARS2 PCDHGA8 RAD52 AP1G2 NSMCE1 MYH13 RTN4RL2 HNRNPUL1 DRC4 SUN1 CBS AQP4 DACT1 SOX8 KCNQ2 QKI ARG1 AJAP1 C8G OGFOD2 FAHD1 NXN CSNK1G1 ZNF362 FOXP2 DPPA4 EFHD1 SEPTIN9 DOCK1 GCNT4 ICAM5 SPAG11B TSHZ2 CSNK1A1L GLIS3 ARHGEF17 NR2F2 TBCA TFCP2L1 CBX7 GAL3ST1 RNF144A MGAT3 SYNPO2 VAX2 COL22A1 DEPTOR MGMT GDPD1 PTP4A3 GSE1 FCRL3 SYTL3 KCNN3 NELL2 OR2T2 HOXB4 GNAS XIRP1 MECOM ATP13A2 FN1 DDX41 IL34 NISCH GDNF PNPO IL6ST KLHL30 TFAP2A PCM1 SCYL1 PLXNA4 SLC25A25

Column: mmc2.xlsx-Top_CpGs-Ensembl
Genes (1041): CYBC1 CUL9 HOXC11 EVA1B DGCR2 PCCA SCARA5 COBLL1 B3GAT3 PKNOX2 SNAPC4 DYNC1LI2 INO80D TTC22 ALDH3A1 KIRREL3 DUSP10 SNTG1 IFT54 MYH13 FBXL14 PRELP FOXF2 FAHD1 PGBD5 SLC17A7 SLC49A3 PXDC1 ANO2 CEACAM7 BASP1 DYNLT5 GSX2 CATIP OGFOD2 RPL38 SMIM24 TESC FKBP9 PKHD1 NOL4L KRT86 AQP12A EPCIP CFAP74 KRABD3 CRIP2 RAB11FIP3 L3HYPDH NNAT SUDS3 AJAP1 HEMK1 PIWIL4 NEK6 ITGA11 DEPTOR PITPNC1 RNF214 PMEPA1 DDX4 GDPD1 RNH1 MNX1 PTGER3 RAB11FIP1 TBC1D10B SLC16A12 KCNK3 IQCE TNFRSF25 CHRM1 GLRX5 GFRA1 CD5L CBS RORA C1orf174 CHST12 TBCA KLF2 SOX11 SLC35C1 TBX15 DUOXA1 PRSS58 SACK1B PDE3A TSPEAR CDHR4 PCM1 DDX39A INTS5 NSD1 ENPP6 AIG1 PLCE1 GPR107 SLC35E1 RMDN1 CYTH4 CSNK1D H2AC25 SPEG RPAP1 FGF19 PRODH LMCD1 CCN4 ZDHHC20 VXN MAT2B FTO ABHD17A SCUBE3 GLIS3 CAVIN4 MYH8 MYO18B DDIT4L GADD45B TMEM18 BCL2L11 B4GALNT1 VIPR2 PERM1 CROCC CHCHD10 NSMCE1 STX1A ANK3 TGM2 CNTRL TP53TG3C ASRGL1 PTPRN2 SNRK ZNF653 SLC51B SARAF PFKL TTYH3 SLC35A4 TOE1 SNORC SPNS1 ISLR2 STON2 MVK UBE2V2 BUD13 STIM2 BMP4 SLC39A13 SFT2D1 MPHOSPH9 AQP4 TRAF2 PDGFRL WBP2 YTHDF1 SHOX2 TBXAS1 ICAM5 SENP2 MYO9B CBFA2T3 TMEM37 TMEM121 CSNK1A1L PRKAR1B ADCK2 ZC3H12C ZNF93 PDE10A GRM1 SOX9 MDGA2 RADIL NEUROG1 ARMC9 DUOX2 NFAM1 ANKRD11 SPTBN4 IZUMO2 SH3BP4 AIRE GCNT4 FLI1 EPHB3 CHRNB4 DGKZ NDST1 OTOG RLF COL4A1 MARS2 CABLES1 PNOC CRYBB2 ARHGEF26 VKORC1L1 ZNF573 CTDP1 WDR81 MRPL12 FOXP2 ADRA1B ATP6V0A1 TLCD4 PNPO C2CD5 PITRM1 MTCL2 TMPRSS2 GPX7 CXCR4 POLK FMOD TTC6 TMC8 IRX4 MAPK4 TM4SF20 PPIA DDX41 ITGAV ZFYVE28 CHRM4 GPR160 OR13A1 COL6A3 SNX14 ATG9B TOLLIP BSG CAMTA1 AARS2 FUOM BACE2 EIF4EBP1 ZFP42 TH SEC11C PIP5KL1 RNF212 RPH3AL EBF2 STARD5 FAM50B SHARPIN DPP6 SCN10A WDR43 DLC1 PLAC8 TRAF3 COL15A1 RPAP2 OR2T2 TMEM33 SPATA19 CEP295NL TBC1D9 SYNE3 MGAT3 EDARADD TIMM22 HS3ST6 TMEM204 PLXNA4 SLC19A1 ARHGEF15 POP4 ARHGEF4 FYN ABCC10 BRINP2 INTS6 MCF2L TMEM45B DENND2A CPAMD8 FOXA1 P2RX2 PLEC ALOX12B PKD1 LSAMP EGR3 NFE2L2 CCDC88C WFDC10B NTF3 PIM3 BCAR3 SRSF7 NFXL1 PCDHGA8 C1QTNF8 PFKFB3 OXSM KIAA0513 IMPA2 TLCD5 PRSS1 ZFHX4 ANXA5 DUS1L IRF4 CLXN SLC12A7 D2HGDH MIXL1 VMA22 MYLIP WNT4 CERS2 SLIT2 ATP13A2 MPP7 COMT FEZF1 TAF4 PRTN3 WNT10B SGSM2 FBXL7 GRK6 S1PR2 ARHGAP22 DMRTB1 COPB2 EFR3A GNAS KRT2 WDR45B TMEM132A LRATD2 ZNF750 VAX2 GLP1R RUSF1 ARHGEF16 KCNIP2 OSR1 ADAMTS6 HS6ST1 PWP2 TTC39C A4GALT COXFA4 CUZD1 TNRC18 YDJC PCDH18 GCNT1 GABRP ADAP1 SLC9D1 MEGF11 ZPBP2 ASCL3 STK40 MAML2 CTNND1 SGK3 MSANTD1 PTAFR TRAM2 TSPYL4 PRR14 TNC RNF144A KRT19 WDR86 HNRNPUL1 CNGB3 AEBP1 TCERG1L RPTOR PATL2 TTC34 HDAC4 FAM117A CELF2 NIF3L1 MED31 DNM3 RAPGEF1 SEPTIN9 IRGQ NXF1 KDF1 SYNPO2 UBE3C REG4 C8G ACTB NNMT MOV10L1 NISCH CFAP46 BLOC1S5 ARHGEF10L TPPP OSBPL5 CBX7 RHCE TNIP1 FZD5 ST6GAL1 MAFA LRRN2 HCAR2 SIM2 TTLL11 STOX2 CYP4V2 NBEAL2 HAP1 APOA5 IRF2BP1 VIL1 SLC45A4 SVIP SHH ZNF875 RAB35 RAG2 SLCO2A1 TSC22D1 DBN1 ARMC1 LPL MAB21L3 NRN1 GATA3 CPVL CASR NCAM1 PRIM2 KCNN3 LY6K AZIN1 FGF10 MRPS5 FN1 HOXD3 MEIS2 DDIT4 NRG3 PDIA5 NPY EIF2AK1 ERICH1 CYP4B1 AGRN S100A8 TLN2 MS4A15 CDC42BPG WNT7B OTX1 LARGE1 SPEM2 GASK1A RUFY4 EFHD1 CACNG1 ABR SNRNP25 MZF1 RHCG RPP30 NCKAP5 GSC2 OR13G1 GCSH MECOM RAD51AP1 ARHGAP39 PTCH1 DLG2 LAMTOR1 TFAP2A FOXC1 TBC1D22A TRIM29 PIPOX DERL3 ISL1 MTPAP ASIC1 DLL1 ZFP28 H6PD KCNQ2 ARHGEF17 BHLHE22 KCNQ5 NDUFB6 ST3GAL1 NR2F1 GTF3A DPPA4 SIPA1L2 SV2B TEX35 JCAD MTG1 NT5DC2 KLHL30 ID2 IFNG CLIC5 SAMD12 ZNF24 DLG5 RRP12 NLK ADARB2 NIBAN3 FAM53B PCSK2 GRIN2C PTPRCAP LMO7 PDS5B PZP CELA3B FMO3 CDH22 DOCK1 KHDRBS3 PTP4A3 MED16 GAL3ST1 PAX5 DIS3L2 FILIP1L MGRN1 LASP1 HLX FAM170B SLC41A3 CHGA FGF7 HDGFL3 SMG5 DPPA5 CLDN1 CELF1 GDNF TFCP2L1 RFC3 ARK2C TENM2 EML6 TTLL6 AP4M1 ANO1 GPR78 STARD13 RXFP3 FPGS ALKAL2 KLHL36 MYT1L POLDIP3 XRN2 COMMD3 LPCAT1 DACT1 LAMA5 ZNF608 GHITM ONECUT2 TMEM9 RASSF4 PLA2G12A EXD3 ADAM32 TLX1 PPL USP4 TEX29 LIMK2 DIPK1A RHOT1 HPS4 ETS1 MEX3B KY INPP5A MAP1B KAT6A PCDHA12 PTK2 IL34 VPS13C ELOVL2 RHEBL1 PCDHGA12 CAMKK2 SMTN SH3BGRL3 TTN WDR91 POFUT2 B4GALT7 LHX6 ZDHHC14 ZFP14 CARS1 RFPL4B GRK1 TMEM39A MAB21L1 IRF8 GML ADAM12 PRDM5 SH3BP2 NFIC RBAK PITX2 KCNC1 SLC25A28 NECAP2 TMEM223 DSG2 AKAP13 RPL31 GINS2 SLC22A7 COX19 MYEOV C19orf73 ZNF251 ZFR2 MAL NPAS2 CRYBG1 SNX5 CCDC54 ADGRB2 BCL11B GRK4 C14orf180 TBX3 ATP1A4 PITPNM1 SMARCA2 EPHA10 ZNF362 SUN1 MANBAL PGR LHX8 FAM180A COLQ CADPS NXPE3 NCOA5 TBC1D14 RTN4RL2 LRP1 SEMA5A MCM4 KYAT3 RERE SOX1 CX3CR1 CCR6 MTR SOWAHB TENM4 SDK1 PITX3 HTR4 KRT77 RBFOX3 HOXA9 DRC4 TAFA3 ADCY9 OGFRL1 TSHZ2 GRHPR ETV3 ZNF490 USP28 STARD3NL TSSK3 HOXB4 NELL2 MUC4 PHPT1 ADGRA1 CASZ1 SLC25A18 GRTP1 TMEM179 CMTM8 SOX8 TRIM16 SLC43A1 EFNA1 PKP3 NECAB3 LAIR1 PPFIBP2 SULF1 SCYL1 ZPBP CNR1 MUC12 CHD7 FXYD2 SPATA3 IL6ST PEMT TOGARAM2 ZNF697 CLYBL KCNG1 FHDC1 PTH2 SLAMF6 FLNC CCN5 AIFM2 MAG UNC5C THBD HTR3C ELAVL2 TMTC3 TRAPPC12 LBX1 EXTL3 KNDC1 FAM167A MDGA1 NXN TSNARE1 CAMK2G PARP8 CRAMP1 LHFPL2 ZNF474 FJX1 SATB2 PDIA4 CABIN1 CSNK1G1 SSUH2 COL23A1 FLVCR2 PACRG FOXO1 HIF1AN ALPK3 FBXO25 CD300LF FBRSL1 C10orf105 OPN4 TANC1 FLT1 FMNL2 MAP7 CDK18 DDX17 EIF4E SACK1A SLC25A52 TET1 NFIB HOXB3 ADAM22 KLF4 MGMT KIF22 ZCCHC2 GPR61 NBPF1 UCHL3 ACTA1 BOK APOL3 PPP1R3C CACYBP FHIP2A INTS11 CCDC154 SPAG4 CACNA2D3 CXCR5 SLC25A25 DUSP7 PTGDR NPHP4 EBF3 ITIH4 WASF1 CALM2 FBXO41 KSR1 NR2F2 IQSEC1 HOXC12 ZNF703 ING2 ZNF503 TFF1 PBX1 HOXC9 FSD1L GNA13 CSMD1 NR4A1 TAFA5 RARA ERGIC1 LCA5L ZNF774 TCEA2 SGCG GATA4 PTOV1 ACSF3 CDC50B CYP8B1 SMIM7 ALDH1A3 UCHL1 VRK1 TFAP2B RIMBP2 IRX1 MAGI2 SHANK2 COL13A1 SNAI3 NFATC1 MAGI1 DNAH2 LEPROT TMSB10 ICA1 QKI PCNT GALNT9 PYHIN1 RGS12 DAPK2 COL6A5 TRIM61 DPP4 TRIM37 MTHFD1L RPS26 FBXL19 C1orf159 HDGF COMTD1 OLFML2B BMPER AGPAT3 LAG3 WASF2 AP1G2 ANKRD34C GALNT18 SEMA4D RBM20 CDH9 DPF1 ANXA2R ZKSCAN3 SVIL ZNF354A IFNGR1 DMKN TSPAN5 RER1 EHMT1 PPOX CTDSPL SORCS1 PKIB FUT3 SPAG11B DLGAP2 CAPN13 PDPK1 PRSS38 RASA4 PPM1F TBC1D10C SKP1 SH2D4B RITA1 ZFYVE9 PACSIN3 THAP3 HVCN1 BHLHE40 PTS NAA38 SLC25A22 APC2 COL22A1 SHCBP1 HES3 HMX1 SLC35D3 POLE RUNDC3A APLP2 LILRB1 NR4A2 GPR161 LAMTOR4 RRBP1 CEP72 MRPL21 SPRED2 WWOX BMP8A EIF3J CYGB GSE1 SYTL3 PURB HOXC8 SETD1A TUSC3 CHRM2 SPACA7 VIT KALRN RTCA ZP4 DIP2C RASA3 AMZ2 RNF17 HS2ST1 C1orf210 CELF4 STX2 LAPTM4B PYM1 GPR68 EFCAB13 KIAA0930 GORASP2 LUC7L COL9A2 IGF1 GRK5 COPS8 KIF26B APBA1 XIRP1 ABCB8 NR3C2 NLRC5 MRPL11 ARG1 TRAPPC2L TPSG1 PAX8 NUF2 PITPNM2 IRS2 RNF19B ZNF219 PRKCZ MC2R TGFB1I1 MAPK10 TOMM20 RPUSD1 CREB3L4 ATF3 ABCB9 NOL4 GRM3 FAM149A IRF2BP2 MYOM2 TNFRSF10D CELSR2 PI4KA GRAMD4 ADCY10 OOEP SMURF1 BRINP1 AMPD2 HSPA12A DKK3 CASKIN2 TXNL4A LDHA RAVER2 NEFM SYNCRIP FCRL3 SLC20A2 RFX1 PTPRS FAM194C RAD52 PABPC4 GTF2E1 LRRC24 RTL1 COL3A1 DIS3 PLCB1 PRDM13 MAD1L1 RASIP1 ROBO2 MTA1 NTN1 ADRA2C NCOR2 RHPN1 AGAP1 TOX SLC39A11 FN3K MCTP2 NFYA

Column: mmc2.xlsx-Gene_Overlaps-Gene
Genes (143): RNF214 WDR86 KIF22 WDR81 MDGA1 SLC39A13 ZNF750 EFNA1 KDF1 SARAF ZDHHC20 ANO1 ADAM12 PRDM13 WNT4 SLC17A7 STK40 CDHR4 TMEM179 MAPK10 CCDC154 CACNA2D3 TMEM9 DUSP7 FZD5 SLC35A4 PRSS38 PCDHA12 SLC25A25 DNAH2 SLC39A11 NCAM1 MAFA SLC25A22 HEMK1 ADAM22 ZNF219 CDH9 DDX4 PERM1 TMEM204 ZDHHC14 PRSS58 SHANK2 TNRC18 ZNF697 RASSF5 DPP6 TUSC3 CFAP74 VMA22 CDK18 ZNF608 DDX17 SOX11 CCDC54 TIMM22 MAD1L1 CEP72 DPP4 PRSS1 TRAPPC12 SLC25A52 GPX7 PRDM5 TMEM223 RBFOX3 MDGA2 SLC25A18 RBM20 ADAM32 WDR43 TMEM18 ZCCHC2 TMEM121 ARK2C ZNF573 ARHGAP22 ZNF362 ZNF474 ZKSCAN3 SDK1 SLC22A7 PLCE1 TMEM33 ZNF774 KCNK3 WDR91 HDAC4 MPP7 ZNF503 C1orf210 SLC43A1 SOX9 LHFPL2 RUNDC3A TMEM37 GRM3 ETV3 ANO2 FAM194C FPGS ZNF251 ZNF490 TRIM61 HOXA9 PGBD5 RHPN1 SORCS1 TRIM16 SLC35D3 TRIM37 C1orf159 MAPK4 ZNF653 DIP2C RASSF4 NRG3 SRSF7 P2RX2 EVA1B SOX8 ZNF703 ZNF24 DDX41 SLC25A28 ZNF93 TRIM29 CDH22 SNRK FOXP2 TLCD5 C1orf174 RNF212 GRM1 SYNE3 ARHGAP39 RTN4RL2 TLCD4 RNF17 SOX1 KSR1 DUSP10
